Gene lists read by software from the paper's tables and supplementary files (Rummagene). Names were converted to human gene symbols, whatever the organism studied; row order is not kept.

Genes (37): ARHGAP21, ARHGAP22, ARHGAP23, ARHGAP24, ARHGAP25, ARHGAP26, ARHGAP27, ARHGAP28, ARHGAP29, ARHGAP30, ARHGAP31, ARHGAP32, ARHGAP33, ARHGAP35, ARHGAP36, ARHGAP39, ARHGAP4, ARHGAP40, ARHGAP42, ARHGAP44, ARHGAP5, ARHGAP6, ARHGAP8, ARHGAP9, ARHGDIA, ARHGDIB, ARHGDIG, ARHGEF1, ARHGEF10, ARHGEF10L, ARHGEF11, ARHGEF12, ARHGEF15, ARHGEF16, ARHGEF17, ARHGEF18, ARHGEF19
Column: 41408_2023_863_MOESM2_ESM.pdf-24-ARHGAP20
Caption: ~2-fold increase in global transcript abundance in diploid cells (Fig. 2a, b, Supplementary Figure **1**)  Supplementary Table 1

Genes (38): ARHGEF25, ARHGEF26, ARHGEF28, ARHGEF3, ARHGEF33, ARHGEF35, ARHGEF37, ARHGEF38, ARHGEF39, ARHGEF4, ARHGEF40, ARHGEF5, ARHGEF6, ARHGEF7, ARHGEF9, ARID1A, ARID1B, ARID2, ARID3A, ARID3B, ARID3C, ARID4A, ARID4B, ARID5A, ARID5B, ARIH1, ARIH2, ARL1, ARL10, ARL11, ARL13A, ARL13B, ARL14, ARL14EP, ARL14EPL, ARL15, ARL16, ARL17A
Column: 41408_2023_863_MOESM2_ESM.pdf-25-ARHGEF2
Caption: ~2-fold increase in global transcript abundance in diploid cells (Fig. 2a, b, Supplementary Figure **1**)  Supplementary Table 1

Genes (35): ARL2BP, ARL3, ARL4A, ARL4C, ARL4D, ARL5A, ARL5B, ARL5C, ARL6, ARL6IP5, ARL6IP6, ARL8A, ARL8B, ARL9, ARMC1, ARMC10, ARMC12, ARMC2, ARMC3, ARMC5, ARMC6, ARMC7, ARMC8, ARMC9, ARMCX1, ARMCX2, ARMCX3, ARMCX4, ARMCX5, ARMCX5-GPRASP2, ARMCX6, ARMS2, ARNT, ARNT2, ODAD2
Column: 41408_2023_863_MOESM2_ESM.pdf-26-ARL2-SNX15
Caption: ~2-fold increase in global transcript abundance in diploid cells (Fig. 2a, b, Supplementary Figure **1**)  Supplementary Table 1

Genes (39): ARPC2, ARPC3, ARPC4, ARPC4-TTLL3, ARPC5, ARPC5L, ARPP19, ARPP21, ARR3, ARRB1, ARRB2, ARRDC1, ARRDC2, ARRDC3, ARRDC4, ARRDC5, ARSA, ARSB, ARSD, ARSF, ARSG, ARSH, ARSI, ARSJ, ARSK, ARSL, ART1, ART3, ART4, ART5, ARTN, ARV1, ARVCF, ARX, AS3MT, ASAH1, ASAH2, ASAH2B, ASAP1
Column: 41408_2023_863_MOESM2_ESM.pdf-28-ARPC1B
Caption: ~2-fold increase in global transcript abundance in diploid cells (Fig. 2a, b, Supplementary Figure **1**)  Supplementary Table 1

Genes (37): ASB1, ASB10, ASB11, ASB12, ASB13, ASB14, ASB15, ASB16, ASB17, ASB18, ASB2, ASB3, ASB4, ASB5, ASB6, ASB7, ASB8, ASB9, ASCC1, ASCC2, ASCC3, ASCL1, ASCL2, ASCL3, ASCL4, ASCL5, ASF1A, ASF1B, ASGR1, ASGR2, ASH1L, ASH2L, ASIC1, ASIC2, ASIC3, ASIC4, ASIC5
Column: 41408_2023_863_MOESM2_ESM.pdf-29-ASAP3
Caption: ~2-fold increase in global transcript abundance in diploid cells (Fig. 2a, b, Supplementary Figure **1**)  Supplementary Table 1

Genes (41): ASMTL, ASNS, ASNSD1, ASPA, ASPDH, ASPG, ASPH, ASPHD1, ASPHD2, ASPM, ASPN, ASPRV1, ASPSCR1, ASRGL1, ASS1, ASTE1, ASTL, ASTN1, ASTN2, ASXL1, ASXL2, ASXL3, ASZ1, ATAD1, ATAD2, ATAD2B, ATAD3A, ATAD3B, ATAD3C, ATAD5, ATAT1, ATCAY, ATE1, ATF1, ATF2, ATF3, ATF4, ATF5, ATF6, GET3, INTS13
Column: 41408_2023_863_MOESM2_ESM.pdf-30-ASMT
Caption: ~2-fold increase in global transcript abundance in diploid cells (Fig. 2a, b, Supplementary Figure **1**)  Supplementary Table 1

Genes (42): ATF7, ATF7IP, ATF7IP2, ATG10, ATG12, ATG13, ATG14, ATG16L1, ATG16L2, ATG2A, ATG2B, ATG3, ATG4A, ATG4B, ATG4C, ATG4D, ATG5, ATG7, ATG9A, ATG9B, ATIC, ATL1, ATL2, ATL3, ATM, ATMIN, ATN1, ATOH1, ATOH7, ATOH8, ATOX1, ATP10A, ATP10B, ATP10D, ATP11A, ATP11B, ATP11C, ATP12A, ATP13A1, ATP13A2, ATP13A3, PGGHG
Column: 41408_2023_863_MOESM2_ESM.pdf-31-ATF6B
Caption: ~2-fold increase in global transcript abundance in diploid cells (Fig. 2a, b, Supplementary Figure **1**)  Supplementary Table 1

Genes (38): ATP1A2, ATP1A3, ATP1A4, ATP1B1, ATP1B2, ATP1B3, ATP1B4, ATP2A1, ATP2A2, ATP2A3, ATP2B1, ATP2B2, ATP2B3, ATP2B4, ATP2C1, ATP2C2, ATP4A, ATP4B, ATP5F1A, ATP5F1B, ATP5F1C, ATP5F1D, ATP5F1E, ATP5MC1, ATP5MC2, ATP5MC3, ATP5ME, ATP5MF, ATP5MF-PTCD1, ATP5MG, ATP5MGL, ATP5PB, ATP5PD, ATP5PF, ATP5PO, ATP6AP1, DMAC2, DMAC2L
Column: 41408_2023_863_MOESM2_ESM.pdf-32-ATP1A1OS
Caption: ~2-fold increase in global transcript abundance in diploid cells (Fig. 2a, b, Supplementary Figure **1**)  Supplementary Table 1

Genes (29): ATP6V0A1, ATP6V0A2, ATP6V0A4, ATP6V0C, ATP6V0D2, ATP6V0E2, ATP6V1A, ATP6V1B1, ATP6V1C1, ATP6V1C2, ATP6V1D, ATP6V1E2, ATP6V1G1, ATP6V1G2, ATP6V1G3, ATP6V1H, ATP7A, ATP7B, ATP8A1, ATP8A2, ATP8B1, ATP8B2, ATP8B3, ATP8B4, ATP9A, ATP9B, ATPAF1, ATPAF2, DPH6
Column: 41408_2023_863_MOESM2_ESM.pdf-33-ATP6AP1L
Caption: ~2-fold increase in global transcript abundance in diploid cells (Fig. 2a, b, Supplementary Figure **1**)  Supplementary Table 1

Genes (40): ATRAID, ATRIP, ATRN, ATRNL1, ATRX, ATXN1, ATXN10, ATXN1L, ATXN2, ATXN2L, ATXN3, ATXN3L, ATXN7, ATXN7L1, ATXN7L2, ATXN7L3, ATXN7L3B, AUH, AUNIP, AUP1, AURKA, AURKAIP1, AURKB, AURKC, AUTS2, AVEN, AVIL, AVL9, AVP, AVPI1, AVPR1A, AVPR1B, AVPR2, AWAT1, AWAT2, AXDND1, AXIN1, AXIN2, AXL, AZGP1
Column: 41408_2023_863_MOESM2_ESM.pdf-34-ATR
Caption: ~2-fold increase in global transcript abundance in diploid cells (Fig. 2a, b, Supplementary Figure **1**)  Supplementary Table 1

Genes (40): AZI2, AZIN1, AZU1, B2M, B3GALNT1, B3GALNT2, B3GALT1, B3GALT2, B3GALT4, B3GALT5, B3GALT6, B3GAT1, B3GAT2, B3GAT3, B3GLCT, B3GNT2, B3GNT3, B3GNT4, B3GNT5, B3GNT6, B3GNT7, B3GNT8, B3GNT9, B4GALNT1, B4GALNT2, B4GALNT3, B4GALNT4, B4GALT1, B4GALT2, B4GALT3, B4GALT4, B4GALT5, B4GALT6, B4GALT7, B9D1, B9D2, BAALC, BAAT, BABAM1, QTGAL
Column: 41408_2023_863_MOESM2_ESM.pdf-35-AZGP1P1
Caption: ~2-fold increase in global transcript abundance in diploid cells (Fig. 2a, b, Supplementary Figure **1**)  Supplementary Table 1

Genes (36): ADGRB1, ADGRB2, ADGRB3, BACE2, BACH1, BACH2, BAD, BAG1, BAG2, BAG3, BAG4, BAG5, BAG6, BAGE, BAGE3, BAGE4, BAGE5, BAHCC1, BAHD1, BAIAP2, BAIAP2L1, BAIAP2L2, BAIAP3, BAK1, BAMBI, BANF1, BANF2, BANK1, BANP, BAP1, BARD1, BARHL1, BARHL2, BARX1, BARX2, BASP1
Column: 41408_2023_863_MOESM2_ESM.pdf-36-BACE1
Caption: ~2-fold increase in global transcript abundance in diploid cells (Fig. 2a, b, Supplementary Figure **1**)  Supplementary Table 1

Genes (28): BAZ1B, BAZ2A, BAZ2B, BBC3, BBIP1, BBOX1, BBS1, BBS10, BBS12, BBS2, BBS4, BBS5, BBS7, BBS9, BBX, BCAM, BCAN, BCAP29, BCAP31, BCAR1, BCAR3, BCAS1, BCAS2, BCAS3, BCAS4, BCAT1, BCAT2, BCCIP
Column: 41408_2023_863_MOESM2_ESM.pdf-37-BAZ1A
Caption: ~2-fold increase in global transcript abundance in diploid cells (Fig. 2a, b, Supplementary Figure **1**)  Supplementary Table 1

Genes (6): BCKDHB, BCKDK, BCL10, BCL11A, BCL11B, BCL2
Column: 41408_2023_863_MOESM2_ESM.pdf-39-BCKDHA
Caption: ~2-fold increase in global transcript abundance in diploid cells (Fig. 2a, b, Supplementary Figure **1**)  Supplementary Table 1

Genes (37): BCL2L1, BCL2L10, BCL2L11, BCL2L12, BCL2L13, BCL2L14, BCL2L15, BCL2L2, BCL2L2-PABPN1, BCL3, BCL6, BCL6B, BCL7A, BCL7B, BCL7C, BCL9, BCL9L, BCLAF1, BCO1, BCO2, BCOR, BCORL1, BCR, BCS1L, BDH1, BDH2, BDKRB1, BDKRB2, BDNF, BDP1, BEAN1, BECN1, BEGAIN, BEND2, BEND3, BEND4, DCAF5
Column: 41408_2023_863_MOESM2_ESM.pdf-40-BCL2A1
Caption: ~2-fold increase in global transcript abundance in diploid cells (Fig. 2a, b, Supplementary Figure **1**)  Supplementary Table 1

Genes (40): BEND6, BEND7, BEST1, BEST2, BEST3, BEST4, BET1, BET1L, BEX1, BEX2, BEX4, BEX5, BFAR, BFSP1, BFSP2, BGLAP, BGN, BHLHA15, BHLHA9, BHLHE22, BHLHE23, BHLHE40, BHLHE41, BHMT, BHMT2, BICC1, BICD1, BICD2, BID, BIK, BIN1, BIN2, BIN3, BIRC2, BIRC3, BIRC5, BIRC6, BIRC7, GPRASP3, TRAPPC3L
Column: 41408_2023_863_MOESM2_ESM.pdf-41-BEND5
Caption: ~2-fold increase in global transcript abundance in diploid cells (Fig. 2a, b, Supplementary Figure **1**)  Supplementary Table 1

Genes (34): BLCAP, BLID, BLK, BLM, BLMH, BLNK, BLOC1S1, BLOC1S2, BLOC1S3, BLOC1S4, BLOC1S5, BLOC1S6, BLVRA, BLVRB, BLZF1, BMF, BMI1, BMP1, BMP10, BMP15, BMP2, BMP2K, BMP3, BMP4, BMP5, BMP6, BMP7, BMP8A, BMP8B, BMPER, BMPR1A, BMPR1B, BMPR2, BMS1
Column: 41408_2023_863_MOESM2_ESM.pdf-42-BIVM-ERCC5
Caption: ~2-fold increase in global transcript abundance in diploid cells (Fig. 2a, b, Supplementary Figure **1**)  Supplementary Table 1

Genes (35): BNC2, BNIP1, BNIP2, BNIP3, BNIP3L, BNIPL, BOC, BOD1, BOD1L1, BOD1L2, BOK, BOLA1, BOLA2, BOLA2B, BOLA3, BOLL, BOP1, BORA, BPGM, BPHL, BPI, BPIFA1, BPIFA2, BPIFA3, BPIFB1, BPIFB2, BPIFB3, BPIFB4, BPIFB6, BPIFC, BPNT1, BPTF, BPY2, BPY2B, BPY2C
Column: 41408_2023_863_MOESM2_ESM.pdf-43-BNC1
Caption: ~2-fold increase in global transcript abundance in diploid cells (Fig. 2a, b, Supplementary Figure **1**)  Supplementary Table 1

Genes (36): BABAM2, BRCA1, BRCA2, BRCC3, BRD1, BRD2, BRD3, BRD4, BRD7, BRD8, BRD9, BRDT, BRF1, BRF2, BRI3, BRI3BP, BRICD5, BRIP1, BRIX1, BRK1, BRMS1, BRMS1L, BROX, BRPF1, BRPF3, BRS3, BRSK1, BRSK2, BRWD1, BRWD3, BSCL2, BSDC1, BSG, BSN, BSND, BSPH1
Column: 41408_2023_863_MOESM2_ESM.pdf-44-BRAT1
Caption: ~2-fold increase in global transcript abundance in diploid cells (Fig. 2a, b, Supplementary Figure **1**)  Supplementary Table 1

Genes (37): ABTB3, BTAF1, BTBD1, BTBD10, BTBD16, BTBD17, BTBD18, BTBD19, BTBD2, BTBD3, BTBD6, BTBD7, BTBD8, BTBD9, BTC, BTD, BTF3, BTF3L4, BTG1, BTG2, BTG3, BTG4, BTK, BTLA, BTN1A1, BTN2A1, BTN2A2, BTN3A1, BTN3A2, BTN3A3, BTNL2, BTNL3, BTNL8, BTNL9, BTRC, BUB1, BUB1B
Column: 41408_2023_863_MOESM2_ESM.pdf-45-BSX
Caption: ~2-fold increase in global transcript abundance in diploid cells (Fig. 2a, b, Supplementary Figure **1**)  Supplementary Table 1

Genes (32): ACSM6, ARMH3, BORCS7, BUD13, BUD31, BYSL, BZW1, BZW2, C10orf105, C10orf120, C10orf53, C10orf62, C10orf67, C10orf71, C10orf88, C10orf90, C10orf95, CABCOCO1, CC2D2B, CCDC186, CCDC7, DEPP1, EDRF1, FAM241B, LCOR, LRMDA, NEBL, POPDC1, SPMIP5, TMEM273, TSPOAP1, VSIR
Column: 41408_2023_863_MOESM2_ESM.pdf-46-BUB3
Caption: ~2-fold increase in global transcript abundance in diploid cells (Fig. 2a, b, Supplementary Figure **1**)  Supplementary Table 1

Genes (36): BKGD, C11orf16, C11orf21, C11orf24, C11orf42, C11orf52, C11orf58, C11orf65, C11orf68, C11orf71, C11orf86, C11orf87, C11orf91, C11orf96, CFAP300, CFAP68, CSTPP1, DDIAS, EMSY, FREY1, HIKESHI, HOATZ, IFTAP, JHY, LMNTD2, MAJIN, NKAPD1, PLET1, POU2AF2, POU2AF3, SELENOH, SMCO4, SPINDOC, TOP6BL, UQCC3, ZFTA
Column: 41408_2023_863_MOESM2_ESM.pdf-47-C10orf99
Caption: ~2-fold increase in global transcript abundance in diploid cells (Fig. 2a, b, Supplementary Figure **1**)  Supplementary Table 1

Genes (36): ATG101, C12orf42, C12orf43, C12orf56, C12orf57, C12orf60, C12orf71, C12orf75, C12orf76, C14orf119, C14orf132, CCDC184, CCDC198, DGLUCY, ERG28, FERRY3, GON7, KICS2, LRRC74A, LYLDT1, MTRFR, NOPCHAP1, PLEKHG7, REDIC1, RIOX1, RITA1, RLIG1, RTRAF, SMCO2, SMCO3, SPRING1, SPX, TIGAR, TMEM260, UQCC6, ZC3H11D
Column: 41408_2023_863_MOESM2_ESM.pdf-48-C12orf23
Caption: ~2-fold increase in global transcript abundance in diploid cells (Fig. 2a, b, Supplementary Figure **1**)  Supplementary Table 1

Genes (31): ARMH4, ARPIN-AP3S2, ATP5MJ, BMERB1, C14orf180, C14orf39, C14orf93, C15orf40, C15orf61, C15orf62, C16orf46, C16orf54, CCDC32, CCDC9B, CDIN1, CFAP161, CLBA1, COXFA4L3, DORIP1, INSYN1, METTL26, MOSMO, NUTM1, PRMT2IP, PRR35, REC114, RUSF1, SPATA33, TEDC1, TERB2, TMEM266
Column: 41408_2023_863_MOESM2_ESM.pdf-49-C14orf178
Caption: ~2-fold increase in global transcript abundance in diploid cells (Fig. 2a, b, Supplementary Figure **1**)  Supplementary Table 1

Genes (36): BACC1, BORCS6, C16orf78, C16orf82, C16orf86, C16orf89, C16orf90, C16orf95, C16orf96, C17orf100, C17orf107, C17orf58, C17orf67, CFAP119, CFAP20, CFAP97D1, CHCT1, CLMB, CYBC1, DNAAF8, FAAP100, FIMP1, HAPSTR1, HDIP1, HEATR9, HROB, KNOP1, MEIOC, NATD1, PGBDF, PHAF1, PRR29, SEPTIN4, SPEM2, UQCC4, VPS35L
Column: 41408_2023_863_MOESM2_ESM.pdf-50-C16orf59
Caption: ~2-fold increase in global transcript abundance in diploid cells (Fig. 2a, b, Supplementary Figure **1**)  Supplementary Table 1

Genes (37): ACTMAP, AKAIN1, ARK2N, BRME1, C17orf78, C18orf21, C18orf32, C18orf54, C18orf63, C19orf12, C19orf18, C19orf25, C19orf33, C19orf38, C19orf44, C19orf47, C19orf53, CBARP, EPOP, FAAP24, FAM174C, IL40, LIAT1, MCEMP1, MISP, MTNAP1, MYDGF, NCBP3, NDUFAF8, PEAK3, PROSER3, RMC1, SAXO5, SMIM21, SPMAP1, TIMM29, TRIR
Column: 41408_2023_863_MOESM2_ESM.pdf-51-C17orf76-AS1
Caption: ~2-fold increase in global transcript abundance in diploid cells (Fig. 2a, b, Supplementary Figure **1**)  Supplementary Table 1

Genes (36): AIRIM, ANGPTL8, C19orf73, C19orf81, C1D, C1GALT1, C1GALT1C1, C1QA, C1QB, C1QBP, C1QC, C1QL1, C1QL2, C1QL3, C1QL4, C1QTNF1, C1QTNF2, C1QTNF3, C1QTNF4, C1QTNF5, C1QTNF6, C1QTNF7, C1QTNF8, C1QTNF9, C1QTNF9B, C1R, C1RL, C1S, C1orf105, CATSPERE, ERICH4, INAVA, MICOS13, SMIM24, SPMIP3, TEKTIP1
Column: 41408_2023_863_MOESM2_ESM.pdf-52-C19orf66
Caption: ~2-fold increase in global transcript abundance in diploid cells (Fig. 2a, b, Supplementary Figure **1**)  Supplementary Table 1

Genes (34): ARMH1, C1orf115, C1orf116, C1orf122, C1orf141, C1orf146, C1orf159, C1orf162, C1orf174, C1orf185, C1orf198, C1orf21, C1orf210, C1orf216, C1orf226, C1orf35, CCDC181, CFAP107, CFAP126, CFAP141, CFAP276, CIMAP2, CIROZ, CZIB, ERICH3, FNDC10, FSAF1, FYB2, KDF1, MICOS10-NBL1, ODR4, PERM1, RHEX, SPATA45
Column: 41408_2023_863_MOESM2_ESM.pdf-53-C1orf112
Caption: ~2-fold increase in global transcript abundance in diploid cells (Fig. 2a, b, Supplementary Figure **1**)  Supplementary Table 1

Genes (34): ADISSP, C1orf50, C1orf52, C1orf53, C1orf54, C1orf56, C1orf74, C1orf87, C1orf94, C2, C20orf141, C20orf144, C20orf173, C20orf202, C20orf203, C20orf96, CCDC185, CFAP61, CIART, CIMIP1, DNAAF9, FAAP20, FNDC11, GLMP, KPLCE, LKAAEAR1, NOL4L, OSER1, RAB5IF, RSRP1, SHLD1, SRARP, STUM, TLDC2
Column: 41408_2023_863_MOESM2_ESM.pdf-54-C1orf43
Caption: ~2-fold increase in global transcript abundance in diploid cells (Fig. 2a, b, Supplementary Figure **1**)  Supplementary Table 1

Genes (29): C21orf58, C21orf91, C22orf15, C22orf23, C22orf31, C22orf39, C22orf42, C2CD2, C2CD2L, C2CD3, C2CD4A, C2CD4B, C2CD4C, C2CD4D, C2CD5, C2orf15, C2orf42, CFAP298, DRICH1, ECRG4, EPCIP, GATD3, LDAH, MAP3K7CL, RTCB, RTL10, SMDT1, SPATA31H1, WDCP
Column: 41408_2023_863_MOESM2_ESM.pdf-55-C21orf2
Caption: ~2-fold increase in global transcript abundance in diploid cells (Fig. 2a, b, Supplementary Figure **1**)  Supplementary Table 1

Genes (36): AKAP19, C2orf66, C2orf68, C2orf69, C2orf72, C2orf76, C2orf78, C2orf80, C2orf81, C3, C3AR1, C3orf18, C3orf22, C3orf38, C3orf49, CATIP, CEP15, CIMIP2C, CIMIP5, CIMIP6, DEMA1, FAM194C, HMCES, LSMEM2, MAB21L4, MISO1, PCARE, PRR30, RMP64, RRM2, SMCO1, SNORC, STPG4, TEX44, TEX55, TSLIG2
Column: 41408_2023_863_MOESM2_ESM.pdf-56-C2orf47
Caption: ~2-fold increase in global transcript abundance in diploid cells (Fig. 2a, b, Supplementary Figure **1**)  Supplementary Table 1

Genes (37): ABHD18, ARLN, C3orf62, C3orf70, C3orf80, C4A, C4B, C4BPA, C4BPB, C4B_2, C4orf17, C4orf33, C4orf36, C4orf46, C4orf51, C5, C5AR1, C5AR2, C5orf15, C5orf22, C5orf24, CFAP20DC, CFAP299, CFAP96, DCANP1, DIPK2A, FAM241A, FOXL2NB, HPF1, NICOL1, ODAPH, PGCKA1, PRR27, SMIM20, SPMIP2, TMEM267, ZGRF1
Column: 41408_2023_863_MOESM2_ESM.pdf-57-C3orf52
Caption: ~2-fold increase in global transcript abundance in diploid cells (Fig. 2a, b, Supplementary Figure **1**)  Supplementary Table 1

Genes (31): BNIP5, C5orf34, C5orf46, C5orf47, C5orf52, C5orf58, C5orf63, C6, C6orf118, C6orf120, C6orf132, C6orf136, C6orf141, C6orf15, C6orf163, CFAP206, CFAP90, CPLANE1, DCPH1, FAXDC2, ILRUN, KHDC1, MRNIP, MTRES1, PEX39, RIMOC1, SMIM29, SPMIP10, TBC1D32, TSBP1, ZBED8
Column: 41408_2023_863_MOESM2_ESM.pdf-58-C5orf30
Caption: ~2-fold increase in global transcript abundance in diploid cells (Fig. 2a, b, Supplementary Figure **1**)  Supplementary Table 1

Genes (31): C6orf52, C6orf58, C6orf62, C6orf89, C7, C7orf25, C7orf33, C7orf57, C8A, C8B, C8G, CFAP69, CHLSN, CYREN, ERMARD, FMC1-LUC7L2, INTS15, LSMEM1, MTURN, SAMTOR, SDHAF4, SEM1, SOFU1, SPACDR, SPMIP4, SPMIP7, SSMEM1, STMP1, SUGCT, TEX47, TRAPPC14
Column: 41408_2023_863_MOESM2_ESM.pdf-59-C6orf47
Caption: ~2-fold increase in global transcript abundance in diploid cells (Fig. 2a, b, Supplementary Figure **1**)  Supplementary Table 1

Genes (31): AJM1, BBLN, C8orf33, C8orf34, C8orf44-SGK3, C8orf48, C8orf58, C8orf74, C8orf76, C8orf82, C9, C9orf152, C9orf153, CFAP157, CFAP418, CFAP77, CFAP95, CYSRT1, DMAC1, ERICH5, PAXX, PIERCE1, RBIS, SMIM19, SPATA31G1, SPOUT1, STPG3, TCIM, TDRP, TRMO, VXN
Column: 41408_2023_863_MOESM2_ESM.pdf-60-C8orf22
Caption: ~2-fold increase in global transcript abundance in diploid cells (Fig. 2a, b, Supplementary Figure **1**)  Supplementary Table 1

Genes (31): C9orf40, C9orf43, C9orf50, C9orf57, C9orf72, C9orf78, C9orf85, CA1, CA10, CA11, CA12, CA13, CA14, CA2, CA3, CA4, CA5A, CA5B, CA6, CA7, CA8, CA9, CARD19, CARNMT1, QNG1, S1PR3, SHOC1, SPACA9, STKLD1, TMEM250, TMEM268
Column: 41408_2023_863_MOESM2_ESM.pdf-61-C9orf3
Caption: ~2-fold increase in global transcript abundance in diploid cells (Fig. 2a, b, Supplementary Figure **1**)  Supplementary Table 1

Genes (37): CABLES1, CABLES2, CABP1, CABP2, CABP4, CABP5, CABP7, CABS1, CABYR, CACFD1, CACHD1, CACNA1A, CACNA1B, CACNA1C, CACNA1D, CACNA1E, CACNA1F, CACNA1G, CACNA1H, CACNA1I, CACNA1S, CACNA2D1, CACNA2D2, CACNA2D3, CACNA2D4, CACNB1, CACNB2, CACNB3, CACNB4, CACNG1, CACNG2, CACNG3, CACNG4, CACNG5, CACNG6, CACNG7, CACNG8
Column: 41408_2023_863_MOESM2_ESM.pdf-62-CABIN1
Caption: ~2-fold increase in global transcript abundance in diploid cells (Fig. 2a, b, Supplementary Figure **1**)  Supplementary Table 1

Genes (39): CACUL1, CACYBP, CAD, CADM1, CADM2, CADM3, CADM4, CADPS, CADPS2, CAGE1, CALB1, CALB2, CALCA, CALCB, CALCOCO1, CALCOCO2, CALCR, CALCRL, CALD1, CALHM1, CALHM2, CALHM3, CALM1, CALM2, CALM3, CALML3, CALML4, CALML5, CALML6, CALN1, CALR, CALR3, CALU, CALY, CAMK1, CAMK1D, CAMK1G, CAMK2A, CAMK2B
Column: 41408_2023_863_MOESM2_ESM.pdf-63-CACTIN-AS1
Caption: ~2-fold increase in global transcript abundance in diploid cells (Fig. 2a, b, Supplementary Figure **1**)  Supplementary Table 1

Genes (42): CAMK2G, CAMK2N1, CAMK2N2, CAMK4, CAMKK1, CAMKK2, CAMKMT, CAMKV, CAMLG, CAMP, CAMSAP1, CAMSAP2, CAMSAP3, CAMTA1, CAMTA2, CAND1, CAND2, CANT1, CANX, CAP1, CAP2, CAPG, CAPN1, CAPN10, CAPN11, CAPN12, CAPN13, CAPN14, CAPN2, CAPN3, CAPN5, CAPN6, CAPN7, CAPN8, CAPN9, CAPNS1, CAPNS2, CAPRIN1, CAPRIN2, CAPS, CAPS2, CAPSL
Column: 41408_2023_863_MOESM2_ESM.pdf-64-CAMK2D
Caption: ~2-fold increase in global transcript abundance in diploid cells (Fig. 2a, b, Supplementary Figure **1**)  Supplementary Table 1

Genes (38): CAPZB, CARD10, CARD11, CARD14, CARD16, CARD18, CARD6, CARD8, CARD9, CARHSP1, CARM1, CARNS1, CARS1, CARS2, CARTPT, CASC3, CASD1, CASK, CASKIN1, CASKIN2, CASP1, CASP10, CASP12, CASP14, CASP2, CASP3, CASP4, CASP5, CASP6, CASP7, CASP8, CASP8AP2, CASP9, CASQ1, DNAI7, GOLM2, KNL1, NAXD
Column: 41408_2023_863_MOESM2_ESM.pdf-65-CAPZA3
Caption: ~2-fold increase in global transcript abundance in diploid cells (Fig. 2a, b, Supplementary Figure **1**)  Supplementary Table 1

Genes (38): CASR, CASS4, CAST, CASZ1, CAT, CATSPER1, CATSPER2, CATSPER3, CATSPER4, CATSPERB, CATSPERD, CATSPERG, CAV1, CAV2, CAV3, CBFA2T2, CBFA2T3, CBFB, CBL, CBLB, CBLC, CBLL1, CBLN1, CBLN2, CBLN3, CBLN4, CBR1, CBR3, CBR4, CBS, CBX1, CBX2, CBX3, CBX4, ZNG1A, ZNG1B, ZNG1E, ZNG1F
Column: 41408_2023_863_MOESM2_ESM.pdf-66-CASQ2
Caption: ~2-fold increase in global transcript abundance in diploid cells (Fig. 2a, b, Supplementary Figure **1**)  Supplementary Table 1

Genes (41): CBX6, CBX7, CBX8, CBY1, CBY3, CC2D1A, CC2D1B, CC2D2A, CC2D2B, CCAR1, CCBE1, CCDC102A, CCDC102B, CCDC106, CCDC107, CCDC110, CCDC112, CCDC116, CCDC117, CCDC12, CCDC120, CCDC121, CCDC122, CCDC124, CCDC125, CCDC126, CCDC127, CFAP263, CFAP36, CFAP53, CFAP65, DNAAF19, ITPRID1, KYAT1, KYAT3, MCUB, ODAD1, PRIMPOL, SGF29, TEKTL1, VMA22
Column: 41408_2023_863_MOESM2_ESM.pdf-67-CBX5
Caption: ~2-fold increase in global transcript abundance in diploid cells (Fig. 2a, b, Supplementary Figure **1**)  Supplementary Table 1

Genes (35): CCDC134, CCDC136, CCDC137, CCDC138, CCDC14, CCDC141, CCDC142, CCDC144A, CCDC146, CCDC148, CCDC149, CCDC15, CCDC150, CCDC152, CCDC154, CCDC157, CCDC158, CCDC159, CCDC160, CCDC163, CCDC166, CCDC167, CCDC169, CCDC169-SOHLH2, CCDC17, CCDC170, CFAP58, DRC1, DRC12, DRC7, KASH5, LRTM3, ODAD3, VPS50, YJU2B
Column: 41408_2023_863_MOESM2_ESM.pdf-68-CCDC13-AS1
Caption: ~2-fold increase in global transcript abundance in diploid cells (Fig. 2a, b, Supplementary Figure **1**)  Supplementary Table 1

Genes (42): BBOF1, CCDC172, CCDC174, CCDC175, CCDC177, CCDC178, CCDC179, CCDC18, CCDC22, CCDC24, CCDC25, CCDC27, CCDC28A, CCDC28B, CCDC3, CCDC30, CCDC33, CCDC34, CCDC38, CCDC39, CCDC40, CCDC42, CCDC43, CCDC47, CCDC50, CCDC51, CCDC54, CCDC57, CCDC59, CCDC6, CCDC60, CCDC61, CCDC62, CEP83, CFAP100, CFAP210, CFAP45, CFAP73, IHO1, MIX23, SVBP, WASHC3
Column: 41408_2023_863_MOESM2_ESM.pdf-69-CCDC171
Caption: ~2-fold increase in global transcript abundance in diploid cells (Fig. 2a, b, Supplementary Figure **1**)  Supplementary Table 1

Genes (41): BICDL1, BICDL2, CCDC66, CCDC68, CCDC69, CCDC7, CCDC70, CCDC71, CCDC71L, CCDC73, CCDC74A, CCDC74B, CCDC77, CCDC78, CCDC8, CCDC80, CCDC81, CCDC82, CCDC83, CCDC85A, CCDC85B, CCDC85C, CCDC86, CCDC87, CCDC88A, CCDC88B, CCDC88C, CCDC89, CCDC9, CCDC90B, CCDC91, CCDC92, CCDC93, CCDC97, CENATAC, CFAP184, DEUP1, DRC2, MCUR1, TERB1, YJU2
Column: 41408_2023_863_MOESM2_ESM.pdf-70-CCDC63
Caption: ~2-fold increase in global transcript abundance in diploid cells (Fig. 2a, b, Supplementary Figure **1**)  Supplementary Table 1

Genes (36): CCIN, CCK, CCKAR, CCKBR, CCL1, CCL11, CCL13, CCL14, CCL15, CCL16, CCL17, CCL18, CCL19, CCL2, CCL20, CCL21, CCL22, CCL23, CCL24, CCL25, CCL26, CCL27, CCL28, CCL3, CCL3L1, CCL3L3, CCL4, CCL4L1, CCL4L2, CCL5, CCL7, CCL8, CCM2, CCM2L, CCNA1, CCNA2
Column: 41408_2023_863_MOESM2_ESM.pdf-71-CCHCR1
Caption: ~2-fold increase in global transcript abundance in diploid cells (Fig. 2a, b, Supplementary Figure **1**)  Supplementary Table 1

Genes (41): CCND1, CCND2, CCND3, CCNDBP1, CCNE1, CCNE2, CCNF, CCNG1, CCNG2, CCNH, CCNI, CCNI2, CCNJ, CCNJL, CCNK, CCNL1, CCNL2, CCNO, CCNT1, CCNT2, CCNY, CCNYL1, CCP110, CCPG1, CCR1, CCR10, CCR2, CCR3, CCR4, CCR5, CCR6, CCR7, CCR8, CCR9, CCRL2, CCS, CCSAP, CCSER1, CCSER2, CCT2, NOCT
Column: 41408_2023_863_MOESM2_ESM.pdf-73-CCNC
Caption: ~2-fold increase in global transcript abundance in diploid cells (Fig. 2a, b, Supplementary Figure **1**)  Supplementary Table 1

Genes (39): CCT4, CCT5, CCT6A, CCT6B, CCT7, CCT8, CCT8L2, CCZ1, CCZ1B, CD101, CD109, CD14, CD151, CD160, CD163, CD163L1, CD164, CD164L2, CD177, CD180, CD19, CD1A, CD1B, CD1C, CD1D, CD1E, CD2, CD200, CD200R1, CD200R1L, CD207, CD209, CD22, CD226, CD24, CD244, CD247, CD248, CD27
Column: 41408_2023_863_MOESM2_ESM.pdf-74-CCT3
Caption: ~2-fold increase in global transcript abundance in diploid cells (Fig. 2a, b, Supplementary Figure **1**)  Supplementary Table 1

Genes (42): CD276, CD28, CD2AP, CD2BP2, CD300A, CD300C, CD300E, CD300LB, CD300LD, CD300LF, CD300LG, CD302, CD320, CD33, CD34, CD36, CD37, CD38, CD3D, CD3E, CD3G, CD4, CD40, CD40LG, CD44, CD46, CD47, CD48, CD5, CD52, CD53, CD55, CD58, CD59, CD5L, CD6, CD63, CD68, CD69, CD7, CD70, POLR1G
Column: 41408_2023_863_MOESM2_ESM.pdf-75-CD274
Caption: ~2-fold increase in global transcript abundance in diploid cells (Fig. 2a, b, Supplementary Figure **1**)  Supplementary Table 1

Genes (30): CD81, CD82, CD83, CD84, CD86, CD8A, CD8B, CD9, CD93, CD96, CD99, CD99L2, CDA, CDADC1, CDAN1, CDC123, CDC14A, CDC14B, CDC14C, CDC16, CDC20, CDC20B, CDC23, CDC25A, CDC25B, CDC25C, CDC26, CDC27, CDC34, CDC37
Column: 41408_2023_863_MOESM2_ESM.pdf-76-CD80
Caption: ~2-fold increase in global transcript abundance in diploid cells (Fig. 2a, b, Supplementary Figure **1**)  Supplementary Table 1

Genes (5): CDC40, CDC42, CDC42BPA, CDC42BPB, CDC42BPG
Column: 41408_2023_863_MOESM2_ESM.pdf-78-CDC37L1
Caption: ~2-fold increase in global transcript abundance in diploid cells (Fig. 2a, b, Supplementary Figure **1**)  Supplementary Table 1

Genes (42): CDC42EP2, CDC42EP3, CDC42EP4, CDC42EP5, CDC42SE1, CDC42SE2, CDC45, CDC5L, CDC6, CDC7, CDC73, CDCA2, CDCA3, CDCA4, CDCA5, CDCA7, CDCA7L, CDCA8, CDCP1, CDCP2, CDH1, CDH10, CDH11, CDH12, CDH13, CDH15, CDH16, CDH17, CDH18, CDH19, CDH2, CDH20, CDH22, CDH23, CDH24, CDH26, CDH3, CDH4, CDH5, CDH6, CDH7, CDH8
Column: 41408_2023_863_MOESM2_ESM.pdf-79-CDC42EP1
Caption: ~2-fold increase in global transcript abundance in diploid cells (Fig. 2a, b, Supplementary Figure **1**)  Supplementary Table 1

Genes (42): CDHR1, CDHR2, CDHR3, CDHR4, CDHR5, CDIP1, CDIPT, CDK1, CDK10, CDK11A, CDK11B, CDK12, CDK13, CDK14, CDK15, CDK16, CDK17, CDK18, CDK19, CDK2, CDK20, CDK2AP1, CDK2AP2, CDK3, CDK4, CDK5, CDK5R1, CDK5R2, CDK5RAP1, CDK5RAP2, CDK5RAP3, CDK6, CDK7, CDK8, CDK9, CDKAL1, CDKL1, CDKL2, CDKL3, CDKL4, CDKL5, CDKN1A
Column: 41408_2023_863_MOESM2_ESM.pdf-80-CDH9
Caption: ~2-fold increase in global transcript abundance in diploid cells (Fig. 2a, b, Supplementary Figure **1**)  Supplementary Table 1

Genes (37): CDKN1C, CDKN2A, CDKN2AIP, CDKN2B, CDKN2C, CDKN2D, CDKN3, CDNF, CDO1, CDON, CDPF1, CDR2, CDR2L, CDRT15, CDRT15L2, CDRT4, CDS1, CDS2, CDSN, CDT1, CDV3, CDX1, CDX2, CDX4, CDY1, CDY1B, CDY2A, CDY2B, CDYL, CDYL2, CEACAM1, CEACAM16, CEACAM18, CEACAM19, CEACAM20, FBXW10B, XTBD1
Column: 41408_2023_863_MOESM2_ESM.pdf-81-CDKN1B
Caption: ~2-fold increase in global transcript abundance in diploid cells (Fig. 2a, b, Supplementary Figure **1**)  Supplementary Table 1

Genes (34): ADA2, CEACAM4, CEACAM5, CEACAM6, CEACAM7, CEACAM8, CEBPA, CEBPB, CEBPD, CEBPE, CEBPG, CEBPZ, CECR2, CEL, CELA1, CELA2A, CELA2B, CELA3A, CELA3B, CELF1, CELF2, CELF3, CELF4, CELF5, CELF6, CELSR1, CELSR2, CELSR3, CEMP1, CEND1, CENPA, CENPB, HDHD5, TMEM121B
Column: 41408_2023_863_MOESM2_ESM.pdf-82-CEACAM3
Caption: ~2-fold increase in global transcript abundance in diploid cells (Fig. 2a, b, Supplementary Figure **1**)  Supplementary Table 1

Genes (41): CENPC, CENPE, CENPF, CENPH, CENPI, CENPK, CENPL, CENPM, CENPN, CENPO, CENPP, CENPQ, CENPT, CENPV, CENPVL1, CENPVL2, CENPW, CEP104, CEP112, CEP120, CEP128, CEP135, CEP152, CEP164, CEP170, CEP170B, CEP19, CEP192, CEP250, CEP290, CEP350, CEP41, CEP44, CEP55, CEP57, CEP57L1, CEP63, CEP68, CEP70, CEP72, CPAP
Column: 41408_2023_863_MOESM2_ESM.pdf-83-CENPBD1
Caption: ~2-fold increase in global transcript abundance in diploid cells (Fig. 2a, b, Supplementary Figure **1**)  Supplementary Table 1

Genes (37): CEP78, CEP85, CEP85L, CEP89, CEP95, CEP97, CEPT1, CER1, CERCAM, CERK, CERKL, CERS1, CERS2, CERS3, CERS4, CERS5, CERS6, CES1, CES2, CES3, CES4A, CES5A, CETN1, CETN2, CETN3, CETP, CFB, CFC1, CFC1B, CFD, CFDP1, CFH, CFHR1, CFHR2, CFHR3, CFHR4, CFHR5
Column: 41408_2023_863_MOESM2_ESM.pdf-84-CEP76
Caption: ~2-fold increase in global transcript abundance in diploid cells (Fig. 2a, b, Supplementary Figure **1**)  Supplementary Table 1

Genes (39): CFL1, CFL2, CFLAR, CFP, CFTR, CGA, CGB1, CGB2, CGB5, CGB7, CGB8, CGGBP1, CGN, CGNL1, CGREF1, CGRRF1, CH25H, CHAC1, CHAC2, CHAD, CHADL, CHAF1A, CHAF1B, CHAMP1, CHAT, CHCHD1, CHCHD10, CHCHD2, CHCHD3, CHCHD4, CHCHD5, CHCHD6, CHCHD7, CHD1, CHD1L, CHD2, CHD3, CHD4, CHD5
Column: 41408_2023_863_MOESM2_ESM.pdf-85-CFI
Caption: ~2-fold increase in global transcript abundance in diploid cells (Fig. 2a, b, Supplementary Figure **1**)  Supplementary Table 1

Genes (37): CFAP47, CHD7, CHD8, CHD9, CHDH, CHEK1, CHEK2, CHERP, CHFR, CHGA, CHGB, CHI3L1, CHI3L2, CHIA, CHIC1, CHIC2, CHID1, CHIT1, CHKA, CHKB, CHL1, CHM, CHML, CHMP1A, CHMP1B, CHMP2A, CHMP2B, CHMP3, CHMP4A, CHMP4B, CHMP4C, CHMP5, CHMP6, CHMP7, CHN1, CHN2, CHODL
Column: 41408_2023_863_MOESM2_ESM.pdf-86-CHD6
Caption: ~2-fold increase in global transcript abundance in diploid cells (Fig. 2a, b, Supplementary Figure **1**)  Supplementary Table 1

Genes (42): CHP2, CHPF, CHPF2, CHPT1, CHRAC1, CHRD, CHRDL1, CHRDL2, CHRFAM7A, CHRM1, CHRM2, CHRM3, CHRM4, CHRM5, CHRNA1, CHRNA10, CHRNA2, CHRNA3, CHRNA4, CHRNA5, CHRNA6, CHRNA7, CHRNA9, CHRNB1, CHRNB2, CHRNB3, CHRNB4, CHRND, CHRNE, CHRNG, CHST1, CHST10, CHST11, CHST12, CHST13, CHST14, CHST15, CHST2, CHST3, CHST4, CHST5, CHST6
Column: 41408_2023_863_MOESM2_ESM.pdf-87-CHP1
Caption: ~2-fold increase in global transcript abundance in diploid cells (Fig. 2a, b, Supplementary Figure **1**)  Supplementary Table 1

Paper: PMC10247733 (part 8 of 15)
